Gene lists read by software from the paper's tables and supplementary files (Rummagene). Names were converted to human gene symbols, whatever the organism studied; row order is not kept.

Genes (1906): A2M, AAMDC, ABAT, ABCA1, ABCA3, ABCF1, ABHD17C, ABHD2, ABI1, ABRACL, ACAA2, ACADVL, ACAP3, ACAT2, ACKR3, ACOT7, ACP1, ACTB, ACTG1, ACTL6A, ACTN1, ACVR2B, ADA, ADCYAP1R1, ADD3, ADGRA1, ADGRB1, ADGRB2, ADGRB3, ADGRG1, ADGRL2, ADGRV1, ADH5, ADM, ADNP, ADORA1, AFAP1L2, AFDN, AGAP1, AGO3, AGPAT2, AGRN, AGT, AHCY, AK9, AKAP12, AKAP7, AKAP9, AKIRIN2, AKR1B1, ALCAM, ALDH6A1, ALDH7A1, ALDOA, ALDOC, ALYREF, AMER2, ANGPTL2, ANK2, ANKRD11, ANKRD12, ANKRD36, ANKS1B, ANO3, ANOS1, ANP32A, ANP32B, ANXA1, ANXA2, ANXA2R, ANXA5, ANXA6, AP1S2, AP2B1, AP2S1, APBB2, APC, APCDD1, APEX1, APOD, APOE, APOLD1, APRT, AQP4, ARC, ARFGEF3, ARHGAP21, ARHGAP29, ARHGAP33, ARHGAP5, ARID3A, ARID4A, ARL2, ARL2BP, ARL4A, ARL4C, ARL6IP1, ARL6IP4, ARL6IP5, ARL6IP6, ARL8A, ARLN, ARNT2, ARPC1A, ARPC1B, ARPC3, ARPC5, ARPP19, ARPP21, ARRDC3, ASCL1, ASH1L, ASIC4, ASNS, ASPM, ASRGL1, ATAT1, ATCAY, ATF4, ATF7IP, ATP1A2, ATP1A3, ATP1B2, ATP1B3, ATP2B4, ATP5F1B, ATP5F1D, ATP5F1E, ATP5IF1, ATP5MC1, ATP5MC2, ATP5MC3, ATP5ME, ATP5MF, ATP5MG, ATP5PD, ATP6AP2, ATP6V0B, ATP6V0D1, ATP6V0E2, ATP6V1G2, AURKB, AUTS2, AZIN1, B2M, B3GAT1, B3GAT2, B3GNT7, B4GALNT1, BAALC, BACC1, BACE2, BAMBI, BASP1, BAZ1A, BAZ1B, BBOX1, BCAN, BCAR1, BCAS1, BCAT1, BCAT2, BCHE, BCL11A, BCL2L12, BCL7A, BDH2, BEX1, BEX2, BEX4, BEX5, BHLHE41, BICD1, BIN1, BIRC5, BLOC1S1, BMERB1, BMP7, BMPR2, BOC, BORCS7, BRD4, BRINP2, BRINP3, BTBD17, BTBD3, BTF3, BTG2, BTG3, BZW2, C11orf58, C11orf96, C12orf57, C12orf75, C14orf132, C18orf32, C1QBP, C1QL1, C1orf122, C1orf21, C21orf58, C2orf69, C2orf80, C3orf70, C6orf62, CA10, CA12, CA14, CACHD1, CACNG4, CACYBP, CADM2, CADM4, CALB1, CALCRL, CALD1, CALM1, CALM2, CALM3, CALR, CALU, CAMK2N1, CAMSAP2, CAPZA1, CAPZA2, CAPZB, CARHSP1, CARMIL1, CASK, CBS, CBX1, CBX5, CBX6, CCDC107, CCDC112, CCDC160, CCDC25, CCDC34, CCDC80, CCDC85B, CCDC88A, CCN2, CCNA1, CCNB1IP1, CCND1, CCND2, CCNG1, CCNL1, CCSAP, CCT2, CCT3, CCT4, CCT5, CCT6A, CCT7, CCT8, CD164, CD47, CD59, CD63, CD81, CD82, CD9, CD99, CDC123, CDC20, CDC25B, CDC37, CDC42BPA, CDC42EP4, CDC42EP5, CDC42SE1, CDH13, CDH2, CDK11A, CDK2AP1, CDK2AP2, CDK4, CDK5R1, CDK6, CDKN1B, CDKN1C, CDKN2A, CDKN2C, CDKN2D, CDKN3, CDO1, CDV3, CEBPD, CELF2, CELF5, CEND1, CENPF, CENPH, CENPV, CENPW, CEP135, CEP15, CEP70, CEP97, CERS4, CFAP276, CFAP36, CFAP97, CFL1, CHCHD1, CHCHD10, CHCHD2, CHCHD3, CHD3, CHD4, CHD9, CHDH, CHKA, CHL1, CHMP2B, CHMP4B, CHST11, CHST7, CHURC1, CKAP2, CKAP2L, CKAP4, CKAP5, CKB, CKS1B, CKS2, CLASP2, CLCN3, CLDND1, CLIC1, CLIP2, CLK1, CLPTM1, CLSPN, CLU, CMC2, CMSS1, CMTM3, CMTM5, CMTM7, CNIH2, CNN2, CNRIP1, CNTFR, CNTN1, COA1, COL20A1, COL2A1, COL3A1, COL4A1, COL4A2, COL5A2, COL9A1, COL9A2, COL9A3, COMMD6, COPS8, COQ5, COTL1, COX17, COX20, COX4I1, COX5A, COX7A2, COX7A2L, COX7C, COX8A, COXFA4, CPE, CPEB4, CPNE1, CPNE2, CRABP1, CRABP2, CRB2, CRIP2, CRYAB, CSDE1, CSNK1G2, CSPG4, CSPG5, CSRP2, CST3, CTNNA1, CTNNAL1, CTNNB1, CTNND2, CTTNBP2, CUTA, CXADR, CXCL14, CXCR4, CXXC5, CYP26A1, CYP26B1, DAAM1, DARS1, DBI, DCBLD2, DCLK1, DCLK2, DCP2, DCTD, DCTN3, DCTN4, DCTN6, DCTPP1, DCX, DCXR, DDAH1, DDAH2, DDIT4, DDR1, DDX1, DDX27, DDX39A, DDX46, DDX52, DEK, DENND5A, DGUOK, DHCR24, DHCR7, DHRS3, DICER1, DIO2, DIO3, DIPK1C, DKK1, DKK3, DLGAP1, DLK1, DLL1, DLL3, DMRT2, DNAAF4, DNAJA1, DNAJB1, DNAJB2, DNAJC1, DNAJC9, DNER, DNM3, DNMT1, DOCK10, DPH3, DPM1, DPP10, DPP6, DPPA4, DPYSL2, DPYSL3, DPYSL5, DSEL, DSTN, DTNA, DTX3, DUSP1, DUSP10, DUSP26, DUSP6, DYNC1I2, DYNLL1, DYNLRB1, EBP, ECHS1, ECI2, ECT2, EDIL3, EDNRB, EEF1A1, EEF1A2, EEF1AKMT2, EEF1B2, EEF1D, EEF1G, EFHD2, EFNA4, EFNA5, EFNB1, EFNB2, EGFL7, EGFR, EGR1, EGR2, EGR3, EIF2AK4, EIF2S2, EIF3A, EIF3D, EIF3E, EIF3G, EIF3H, EIF3I, EIF3J, EIF3M, EIF4A1, EIF4A2, EIF4E2, EIF4EBP1, EIF4G2, EIF4G3, EIF5, EIF5A, EIF5B, ELAVL3, ELFN2, ELN, ELOVL2, ELOVL6, EMC10, EMC9, EMP3, ENAH, ENHO, ENKUR, ENO1, ENPP2, ENSA, ENY2, EPB41, EPB41L2, EPHA3, EPHB1, EPHB2, EPHB3, EPN2, EPS8L1, ERBB3, ERGIC3, ERP29, ESD, ETFRF1, ETNK1, ETV1, ETV4, ETV5, EVA1B, EXOSC7, EZR, F3, FAABTP, FAAP20, FABP5, FABP7, FADS1, FADS2, FAIM2, FAM110B, FAM171B, FAM174A, FAM177A1, FAM181A, FAM181B, FAM229B, FAM3C, FAM89A, FAT1, FAT4, FBL, FBLN1, FBXL5, FBXW7, FCHSD2, FDFT1, FDPS, FGF12, FGFBP3, FGFR3, FHL1, FJX1, FKBP10, FKBP1A, FKBP2, FKBP3, FNBP1L, FNDC4, FOS, FOSB, FOXK1, FOXM1, FOXO3, FOXP1, FRG1, FSCN1, FSTL1, FTL, FUBP1, FUBP3, FUS, FUT9, FXYD6, FXYD7, FYN, FZD10, FZD2, FZD3, GAB1, GABARAP, GABARAPL2, GABBR1, GABBR2, GABRB3, GADD45B, GADD45GIP1, GALNT10, GAN, GAP43, GAPDH, GAS1, GAS2L1, GAS2L3, GATM, GBX2, GDF10, GDI1, GDI2, GET1, GET3, GFAP, GGCT, GINS2, GKAP1, GLCCI1, GLIS3, GLO1, GLRX5, GLTP, GLUD1, GLUL, GMNN, GMPS, GNAI3, GNAO1, GNAQ, GNAS, GNG11, GNG2, GNG3, GNG5, GNG7, GOLM1, GOLM2, GPC1, GPC4, GPM6A, GPM6B, GPR137B, GPR155, GPR17, GPR37L1, GPR75-ASB3, GPSM2, GPX8, GRB14, GRIA2, GRIA3, GRIA4, GRID2, GRINA, GRM3, GSN, GSPT1, GSTO1, GSTP1, GSTT1, GSX1, GTF2F1, GTF2H5, GUCY1A2, GUK1, GULP1, GYPC, H1-0, H1-10, H2AC20, H2AX, H2AZ1, H2AZ2, H2BC9, H3-3B, H4C3, HACD3, HAUS1, HDAC2, HEBP2, HELLS, HEPACAM, HEPN1, HES1, HES4, HES5, HES6, HEY1, HIKESHI, HILPDA, HINT1, HINT2, HIP1R, HIPK2, HLA-A, HMGA1, HMGA2, HMGB1, HMGB2, HMGCS1, HMGN2, HMGN3, HMMR, HNRNPA1, HNRNPAB, HNRNPC, HNRNPD, HNRNPH1, HNRNPM, HOMER3, HOPX, HP1BP3, HPF1, HR, HS3ST3B1, HSBP1, HSD17B11, HSP90AA1, HSP90AB1, HSPA1B, HSPA8, HSPB1, HSPD1, HSPE1, HSPH1, HTRA1, HYI, ICA1L, ICE1, ID1, ID2, ID3, ID4, IDH1, IDH2, IDI1, IER2, IER5, IFI27L2, IFI44, IFI44L, IFI6, IFIT1, IFITM10, IFITM2, IFITM3, IFT22, IGDCC3, IGF2, IGF2BP1, IGF2BP2, IGF2BP3, IGFBP2, IGFBP5, IGFBPL1, IGSF21, IGSF8, IGSF9B, IL17RB, IL1RAP, ILF2, ILK, IMPDH2, INKA2, INSIG1, INTU, IQCJ-SCHIP1, IQGAP2, IQGAP3, IRF1, IRF9, IRS2, IRX3, ISG15, ISYNA1, ITGAV, ITGB1, ITGB1BP1, ITGB3BP, ITGB8, ITM2B, ITM2C, ITSN1, JMJD1C, JPH4, JPT1, JTB, JUN, JUNB, JUND, KANK1, KAT6A, KAT6B, KCND2, KCND3, KCNIP1, KCNJ10, KCNJ16, KCNJ6, KCNQ2, KDELR1, KHDRBS1, KHDRBS3, KIF11, KIF15, KIF1A, KIF1B, KIF21A, KIF5B, KIF5C, KIF9, KIFC1, KIFC3, KLF6, KLHDC8A, KLHL23, KLRC2, KMT2A, KMT2E, KNL1, KNOP1, KNSTRN, KPNA4, KRT10, KRTCAP2, LAGE3, LAMC1, LAMP1, LAPTM4A, LDHB, LGALS1, LGALS3BP, LGR6, LHFPL3, LHFPL6, LHPP, LIMA1, LIMCH1, LIMD2, LIN28A, LIN28B, LINGO1, LIX1, LKAAEAR1, LMAN1, LMO1, LMO4, LMO7, LNX1, LPCAT1, LPL, LRIG1, LRP1, LRRC17, LRRC4B, LRRC4C, LRRC58, LRRIQ1, LRRK2, LRRN3, LRRTM2, LSAMP, LSM12, LSM3, LSM4, LSM5, LUZP1, LUZP2, LYPLA1, LYRM7, LYSMD2, LZIC, MACIR, MACROH2A2, MAD2L2, MAGEH1, MAGI1, MAGOH, MANF, MAP1A, MAP1B, MAP2, MAP3K1, MAP7D1, MAP9, MAPK8IP1, MAPT, MARCHF6, MARCKS, MARK1, MASP1, MAT2B, MATN2, MAZ, MBP, MCAM, MCL1, MCM3, MCM7, MDFI, MDK, MDM4, MED28, MEIS3, MESD, MESP1, MEST, METRN, MEX3A, MFAP1, MFAP2, MFF, MFGE8, MGLL, MGST1, MICOS10, MIDEAS, MIDN, MIF, MKI67, MLC1, MLF2, MLLT11, MMD, MMP15, MMP16, MMP2, MORF4L1, MORN2, MPC1, MPPED2, MRFAP1, MRPL1, MRPL11, MRPL12, MRPL14, MRPL17, MRPL20, MRPL21, MRPL22, MRPL23, MRPL34, MRPL37, MRPL38, MRPL41, MRPL51, MRPL57, MRPS15, MRPS21, MRPS6, MSH6, MSI1, MSI2, MSMO1, MSN, MSRA, MT-ATP6, MT-CO1, MT-CO2, MT-CO3, MT-CYB, MT-ND1, MT-ND2, MT-ND3, MT-ND4, MT-ND4L, MT-ND5, MT-ND6, MT1E, MT1F, MT1M, MT2A, MT3, MTCH1, MTCH2, MTCL2, MTDH, MTHFD2, MTPN, MTSS1, MTSS2, MXD3, MXI1, MYBL2, MYC, MYH10, MYL12A, MYL6, MYL9, MYO5A, MYO6, MYT1, MZT2B, N4BP2L2, NAA38, NACA, NACC2, NAE1, NANOS3, NAP1L1, NAP1L3, NARF, NARS1, NASP, NAV2, NAXE, NBPF1, NBPF10, NBPF15, NCAM1, NCAM2, NCAN, NCBP2AS2, NDE1, NDFIP1, NDN, NDP, NDRG2, NDRG4, NDUFA11, NDUFA13, NDUFA6, NDUFA9, NDUFB1, NDUFB11, NDUFB5, NDUFB9, NDUFS5, NDUFS6, NECTIN2, NEFM, NEK2, NENF, NES, NEURL1B, NFASC, NFE2L1, NFIA, NFIB, NFIC, NFIX, NFYB, NGRN, NHSL1, NICOL1, NINJ1, NIPSNAP1, NKAIN3, NKAIN4, NKX2-2, NLGN1, NLGN3, NLGN4X, NME1, NME4, NMT1, NMT2, NNAT, NOL4, NOL7, NONO, NOP10, NOTCH1, NOTCH2, NOVA1, NPAS3, NPC2, NPDC1, NPM1, NQO1, NR2F1, NR2F2, NR3C1, NR4A1, NRARP, NRCAM, NREP, NRGN, NRXN1, NRXN2, NSA2, NSD3, NSG1, NSG2, NT5DC2, NT5E, NTAN1, NTM, NTRK2, NTRK3, NUAK1, NUCKS1, NUCLEOLIN, NUDCD2, NUDT10, NUDT3, NUF2, NUP37, NUSAP1, NUTF2, NXN, NXPH1, NXT2, OAT, ODC1, OIP5, OLFM2, OLIG1, OLIG2, OMG, OPCML, OSBPL9, OSTC, OTOR, P2RX7, PA2G4, PABPC4, PAFAH1B1, PAG1, PAICS, PAIP2, PAK1, PAK2, PAK3, PAQR6, PARP1, PAX3, PAX6, PBK, PBX1, PBX3, PCDH10, PCDH15, PCDH17, PCDH18, PCDH7, PCDH9, PCDHB10, PCF11, PCLAF, PCM1, PCMT1, PCMTD2, PCNA, PCSK1N, PDAP1, PDE6D, PDGFRA, PDIA3, PDIA4, PDIA6, PDLIM2, PDLIM3, PDLIM5, PDLIM7, PDPN, PDSS1, PEA15, PEG10, PFDN1, PFN1, PGAM1, PGD, PGK1, PGP, PGRMC1, PHACTR3, PHF6, PHGDH, PHLDA1, PHLDB2, PHYHIPL, PI15, PIBF1, PID1, PIK3R1, PIMREG, PIN4, PIR, PITHD1, PKIB, PKM, PLAAT1, PLAGL1, PLCB1, PLEKHA5, PLEKHB1, PLEKHH2, PLEKHO1, PLIN3, PLLP, PLOD2, PLPP3, PLPP4, PLPPR1, PLPPR5, PLS3, PLTP, PMEPA1, PMP2, PMP22, PMPCB, PNISR, PNMA1, PNRC1, PNRC2, PODXL2, POLR2F, POLR2G, POLR2I, POLR2L, POMGNT2, POMP, PON2, POU3F2, POU3F3, PPDPF, PPFIA2, PPIA, PPIB, PPIL1, PPIL6, PPM1B, PPM1G, PPP1CA, PPP1R14B, PPP1R15A, PPP1R1A, PPP2R2B, PPP3CA, PRADC1, PRC1, PRCP, PRDX1, PRDX2, PRDX3, PRDX4, PRDX6, PRELID1, PREPL, PRIM1, PRKCA, PRKCZ, PRKDC, PRMT1, PRNP, PROX1, PRP4K, PRPF40A, PRR11, PRRC2A, PRRC2C, PRRX1, PRSS23, PRTG, PRXL2A, PSAT1, PSMA1, PSMA3, PSMA4, PSMA5, PSMA7, PSMB1, PSMB2, PSMB3, PSMB4, PSMB5, PSMB6, PSMC2, PSMC3, PSMC4, PSMC5, PSMD10, PSMD11, PSMD13, PSMD14, PSMD4, PSMD7, PSME1, PSME2, PSMG1, PTAR1, PTBP1, PTBP2, PTEN, PTGDS, PTGES3, PTGR3, PTMA, PTMS, PTN, PTP4A1, PTPRA, PTPRD, PTPRE, PTPRS, PTPRZ1, PTTG1, PTTG1IP, PTX3, PUF60, PXDC1, PXDN, QKI, QPRT, RAB10, RAB11B, RAB13, RAB14, RAB18, RAB31, RAB34, RAB6A, RAB8B, RABAC1, RABEP1, RAC3, RACGAP1, RACK1, RAD21, RAI14, RALBP1, RAMP1, RAN, RANBP1, RAP1GAP, RAP2A, RARRES2, RASSF1, RASSF2, RBBP7, RBFOX2, RBM39, RBMS1, RBP1, RBPJ, RBX1, RCN1, RCN2, REEP2, RERE, RETREG2, REV3L, RFC1, RFTN2, RFX3, RFX4, RGCC, RGMA, RGS20, RHEB, RHOB, RIC3, RICTOR, RIT2, RNASEH2A, RND3, RNF11, RNF13, RNF145, RNF180, RNF181, RNFT2, RO60, ROBO1, ROMO1, RPA3, RPF1, RPL10, RPL10A, RPL11, RPL12, RPL13A, RPL14, RPL15, RPL17, RPL18, RPL18A, RPL19, RPL22, RPL23, RPL23A, RPL24, RPL27, RPL27A, RPL28, RPL29, RPL3, RPL30, RPL31, RPL32, RPL34, RPL35, RPL35A, RPL36, RPL36A, RPL36AL, RPL37, RPL37A, RPL38, RPL4, RPL41, RPL5, RPL6, RPL7, RPL7A, RPL8, RPL9, RPLP0, RPLP1, RPLP2, RPN2, RPP25L, RPRM, RPS10, RPS11, RPS12, RPS13, RPS14, RPS15, RPS15A, RPS16, RPS18, RPS19, RPS2, RPS20, RPS21, RPS23, RPS25, RPS26, RPS27, RPS27A, RPS27L, RPS28, RPS29, RPS3, RPS3A, RPS4X, RPS4Y1, RPS5, RPS6, RPS6KL1, RPS7, RPS8, RPS9, RPSA, RRM1, RSBN1, RSRC2, RTF1, RTL8C, RTN3, RTRAF, RUFY3, RUVBL1, RUVBL2, S100A11, S100A13, S100A16, S100B, S1PR1, SAAL1, SACS, SALL1, SALL3, SAMD8, SAPCD2, SARAF, SAT1, SATB1, SBDS, SCAMP1, SCAMP5, SCARA3, SCARB2, SCD, SCD5, SCG3, SCN2A, SCN3A, SCN9A, SCOC, SCP2, SCRG1, SDC2, SDC3, SDCBP, SDF2L1, SEC11A, SEC11C, SEC61A2, SEC61B, SEC61G, SEC62, SELENOH, SELENOK, SELENOT, SELENOW, SEMA3A, SEMA5A, SEMA6A, SEMA6D, SEPTIN10, SEPTIN11, SEPTIN3, SEPTIN7, SEPTIN8, SERBP1, SERF2, SERINC1, SERPINE2, SERPING1, SERPINH1, SERTAD1, SESN3, SET, SETBP1, SEZ6L, SF3B2, SFPQ, SFRP1, SFRP2, SGCB, SGO1, SGO2, SH3BGRL, SH3BGRL3, SH3KBP1, SHD, SHISA4, SHISA7, SIAH1, SINHCAF, SIRT2, SIVA1, SKAP2, SKP1, SLAIN1, SLC16A14, SLC18B1, SLC1A1, SLC1A2, SLC1A3, SLC1A5, SLC22A17, SLC25A24, SLC25A25, SLC25A26, SLC25A3, SLC25A5, SLC25A6, SLC2A1, SLC35F1, SLC35F5, SLC38A1, SLC39A10, SLC3A2, SLC44A1, SLC4A4, SLC4A7, SLC6A1, SLC6A11, SLC8A1, SLIRP, SLITRK2, SMARCA1, SMARCA4, SMARCA5, SMARCC1, SMARCD1, SMARCD3, SMARCE1, SMC1A, SMC2, SMC4, SMDT1, SMIM18, SMIM29, SMIM30, SMOC1, SMS, SNAP25, SNCA, SNCAIP, SNN, SNRNP70, SNRPA, SNRPA1, SNRPB, SNRPB2, SNRPD1, SNRPD2, SNRPD3, SNRPE, SNRPF, SNRPG, SNTG1, SNX22, SNX3, SORBS2, SOX1, SOX10, SOX11, SOX2, SOX21, SOX3, SOX4, SOX6, SOX8, SOX9, SPAG7, SPAG9, SPARC, SPARCL1, SPATA6, SPATS2L, SPECC1, SPEN, SPOCK1, SPOCK2, SPRY1, SPRY2, SPRY4, SPSB4, SQLE, SRFBP1, SRGAP3, SRI, SRP14, SRP9, SRPK1, SRRM1, SRRM2, SRSF6, SRSF9, SSB, SSBP1, SSBP2, SSBP3, SSBP4, SSRP1, ST13, ST3GAL5, ST6GAL2, ST8SIA1, STIP1, STK17A, STK17B, STK32B, STMN1, STMN2, STMN3, STMN4, STMP1, STOML2, STRAP, STX12, SUB1, SUDS3, SUGP2, SUGT1, SULF2, SUMO1, SUN2, SUPT16H, SV2A, SVIP, SYCE1L, SYNE1, SYP, SYPL1, SYT10, SYT11, SYT17, TACC1, TACC2, TAGLN, TAGLN2, TAGLN3, TAOK3, TARDBP, TARS1, TAX1BP1, TBCA, TCEA1, TCEA2, TCEAL2, TCEAL3, TCEAL4, TCEAL9, TCF12, TCF4, TCF7L1, TCP1, TDG, TEAD2, TERF2IP, TET1, TFAP2B, TFDP1, TFDP2, TFPI, TFPI2, TGFB2, TGIF1, THOC6, THRA, THY1, TIMELESS, TIMM10, TIMM13, TIMM17B, TIMM8B, TIMP1, TIMP2, TIMP4, TJP1, TKT, TLE1, TLE3, TLE4, TLE5, TLK1, TLN1, TM4SF1, TM7SF2, TMA16, TMA7, TMED10, TMEFF2, TMEM100, TMEM106B, TMEM121, TMEM123, TMEM14C, TMEM158, TMEM160, TMEM163, TMEM231, TMEM256, TMEM258, TMEM47, TMEM59, TMEM59L, TMEM88, TMEM97, TMEM98, TMEM9B, TMOD2, TMOD3, TMPO, TMSB10, TMSB15A, TMSB15B, TMSB4X, TMT1A, TMX2, TMX4, TNC, TNFRSF21, TNK2, TNR, TNRC6B, TNRC6C, TOB1, TOMM22, TOMM5, TOMM7, TOP1, TOP2A, TOR1AIP2, TOX3, TP53BP2, TP53I13, TPI1, TPM1, TPM2, TPM3, TPM4, TPR, TPX2, TRA2A, TRA2B, TRAF4, TRIB2, TRIM47, TRIM59, TRIM69, TRIM9, TRIO, TRMT112, TROAP, TRPS1, TSC22D1, TSC22D4, TSHZ1, TSPAN12, TSPAN13, TSPAN14, TSPAN3, TSPAN4, TSPAN7, TSPYL1, TTC1, TTC3, TTC9B, TTLL7, TTYH1, TUBA1A, TUBA1B, TUBA1C, TUBB, TUBB2A, TUBB2B, TUBB4A, TUBG1, TUSC3, TXN, TXNDC17, TXNIP, TYMS, U2AF1, UBA52, UBALD2, UBC, UBE2C, UBE2E3, UBE2I, UBE2L3, UBE2M, UBE2V1, UBL3, UCHL1, UFD1, UGP2, UGT8, UPF3A, UPP1, UQCC2, UQCRB, UQCRH, UQCRQ, USP24, USP44, VAMP2, VAPA, VBP1, VCAM1, VCAN, VCL, VCP, VDAC1, VEGFB, VEPH1, VIM, VRK1, VXN, WBP2, WDR1, WIPF2, WLS, WNT7B, WSB1, WSCD1, XRCC5, XRCC6, XRN2, XYLT1, YES1, YTHDC1, YWHAE, YWHAQ, YWHAZ, ZBTB16, ZBTB18, ZBTB20, ZC3H13, ZCCHC24, ZCCHC9, ZDHHC22, ZEB1, ZFHX3, ZFP36, ZFP36L1, ZFP36L2, ZFR, ZMAT3, ZMYND8, ZNF302, ZNF385D, ZNF428, ZNF462, ZNF511, ZNF593, ZNF704, ZNF706, ZNF770, ZNRD2, ZRANB2
Column: 41422_2020_451_MOESM10_ESM.xlsx-Table_5-Supplementary_Table_S5_The_stage-specific_genes_expression_cascade_along_the_pseudotime_of_NSC1_and_NSC2_subpopulation
Caption: upregulated and downregulated genes at T2 than T1, respectively (Fig. 3c; Supplementary information, Table **S1**)  Supplementary information, Tables 1-6

Genes (1687): A2M, AAK1, ABCD3, ABCF1, ABHD2, ABHD3, ABRACL, ACAP3, ACAT2, ACP1, ACSF2, ACTB, ACTG1, ACTL6A, ACVR2B, ADAMTS6, ADCYAP1R1, ADGRA1, ADGRB1, ADGRB2, ADGRG1, ADGRL2, ADGRL3, ADGRV1, ADH5, ADM, ADNP, ADORA1, AFAP1L2, AFDN, AGT, AHCY, AKAP12, AKAP9, AKR1B1, ALCAM, ALDOA, ALDOC, ALYREF, AMER2, ANAPC11, ANGPTL2, ANK2, ANKRD11, ANKS1B, ANO3, ANOS1, ANP32A, ANP32B, ANP32E, ANTKMT, ANXA2, ANXA5, ANXA6, AP1S2, AP2B1, AP2S1, APC, APLP1, APOD, APOE, APRT, AQP4, ARC, ARFGEF3, ARHGAP21, ARHGAP35, ARHGAP5, ARHGEF39, ARID3A, ARID4A, ARL2BP, ARL4A, ARL4C, ARL6IP4, ARL6IP5, ARL6IP6, ARPC1A, ARPC1B, ARPC2, ARPC3, ARPP19, ARPP21, ASCL1, ASIC1, ASIC4, ASNS, ASRGL1, ATCAY, ATF4, ATP1A2, ATP1A3, ATP1B2, ATP2B4, ATP5F1A, ATP5F1B, ATP5F1D, ATP5F1E, ATP5IF1, ATP5MC1, ATP5MC2, ATP5MC3, ATP5ME, ATP5MF, ATP5MG, ATP5PO, ATP6AP2, ATP6V0B, ATP6V0E1, ATP6V0E2, ATP6V1G2, ATXN7L3B, AURKA, AURKB, AUTS2, B2M, B3GAT2, B3GNT7, B4GALNT1, BAALC, BAMBI, BASP1, BAZ1A, BAZ1B, BAZ2B, BBOX1, BCAN, BCAS1, BCAT1, BCHE, BCL11A, BCL2L12, BCL7A, BDH2, BDP1, BEX1, BEX2, BEX3, BEX4, BEX5, BIN1, BLOC1S1, BMAL1, BMERB1, BMP7, BMPR1B, BOC, BPTF, BRD7, BRINP1, BRINP2, BRINP3, BTBD17, BTBD3, BTG1, BTG3, BZW1, BZW2, C11orf58, C11orf96, C12orf57, C12orf75, C14orf132, C18orf32, C1QBP, C1QL1, C1QL4, C1QTNF3, C1orf122, C1orf54, C21orf58, C2orf80, C3orf70, C5orf24, C6orf62, C8orf33, CA10, CA12, CA14, CACHD1, CACNG4, CACYBP, CADM1, CADM2, CADM4, CALCRL, CALD1, CALM1, CALM3, CALR, CALU, CAMK2N1, CAMSAP2, CAP1, CAPZA2, CAPZB, CARMIL1, CASK, CBLB, CBX1, CBX5, CBY1, CCAR1, CCDC112, CCDC160, CCDC28B, CCDC34, CCDC50, CCDC80, CCDC85B, CCDC88A, CCN2, CCNB1, CCNB1IP1, CCNB2, CCND1, CCND2, CCNG1, CCNI, CCP110, CCT2, CCT3, CCT4, CCT5, CCT6A, CCT7, CCT8, CD151, CD59, CD63, CD81, CD82, CD9, CD99, CDC20, CDC42, CDC42EP4, CDC42SE1, CDCA8, CDH13, CDH2, CDH6, CDK11A, CDK2AP1, CDK6, CDKN1C, CDKN2A, CDKN2C, CDO1, CDV3, CEBPD, CEBPZ, CELF2, CELF5, CEND1, CENPE, CENPF, CENPH, CENPV, CENPW, CEP170, CERS4, CETN2, CFAP20, CFAP276, CFAP97, CFL1, CHAD, CHCHD10, CHD2, CHD4, CHD7, CHDH, CHIC2, CHL1, CHMP2B, CHMP4B, CHORDC1, CHRM3, CHST11, CHST7, CISD1, CITED2, CKAP4, CKB, CKS1B, CLASP2, CLDND1, CLEC11A, CLIC1, CLIP1, CLIP2, CLSPN, CLTB, CLU, CMTM3, CMTM5, CMTM7, CNIH4, CNN2, CNN3, CNP, CNPY1, CNPY2, CNRIP1, CNTFR, CNTN1, CNTNAP2, COL11A1, COL20A1, COL2A1, COL3A1, COL4A1, COL4A2, COL9A1, COL9A2, COL9A3, COMMD6, COTL1, COX17, COX20, COX4I1, COX5A, COX5B, COX6A1, COX6C, COX7A2, COX7A2L, COX7B, COX7C, COX8A, COXFA4, CPE, CPEB4, CPNE1, CRABP1, CRABP2, CRB2, CRYAB, CSDE1, CSMD2, CSPG4, CSPG5, CSRP2, CST3, CTNNA1, CTNNB1, CTTNBP2, CUTA, CXADR, CXCL14, CXCR4, CXXC4, CXXC5, CYB5B, CYP26B1, DAAM1, DAB2, DACH1, DARS1, DBF4, DBI, DCAKD, DCLK1, DCLK2, DCTD, DCTN6, DCX, DDAH1, DDAH2, DDIT4, DDR1, DDX1, DDX17, DDX18, DDX24, DDX46, DEK, DGUOK, DHRS3, DHX40, DIO2, DIO3, DIPK1C, DKK1, DKK3, DLGAP1, DLL1, DLL3, DNAAF4, DNAJA1, DNAJB1, DNAJC1, DNER, DNM3, DNMT1, DNPH1, DOCK10, DOK5, DPF1, DPH3, DPP10, DPP6, DPPA4, DPYSL2, DPYSL3, DRAXIN, DSCAM, DSEL, DSTN, DTNA, DUSP1, DUSP26, DUT, DYNC1I2, DYNLL1, DYNLT2B, E2F1, EBF2, EBP, ECH1, ECHS1, ECI2, EDIL3, EDNRB, EEF1A1, EEF1B2, EEF1D, EEF1G, EFNA5, EFNB1, EFNB2, EGFL7, EGFR, EGR1, EGR2, EGR3, EIF1, EIF1B, EIF2S2, EIF3A, EIF3D, EIF3E, EIF3M, EIF4A1, EIF4A2, EIF4B, EIF4E2, EIF4EBP1, EIF4G3, EIF5, EIF5A, EIF5B, ELAVL2, ELAVL3, ELFN2, ELMO1, ELN, ELOVL2, ELOVL6, EMC2, EMP3, ENAH, ENHO, ENO1, ENOPH1, ENPP2, ENY2, EPB41, EPB41L2, EPHA3, EPHB1, EPHB2, EPN2, EPS8L1, ERBB3, ERP29, ESD, ETV1, ETV4, ETV5, EVL, EXOSC7, EZH2, EZR, F2R, F3, FABP5, FABP7, FADS1, FAIM2, FAM107A, FAM107B, FAM110B, FAM161A, FAM171B, FAM177A1, FAM181A, FAM181B, FAM89A, FARP2, FAT1, FAT4, FBL, FBLN1, FCHSD2, FDFT1, FDPS, FERMT1, FEZ1, FGF12, FGF14, FGFBP3, FGFR3, FHL1, FIS1, FJX1, FKBP10, FKBP1A, FKBP3, FNBP1L, FOS, FOSB, FOXK1, FOXP1, FRG1, FSCN1, FSD1L, FST, FSTL1, FTL, FUBP1, FUOM, FUS, FUT9, FXR1, FXYD6, FXYD7, FYN, FZD10, FZD2, FZD3, FZD7, G3BP2, GABARAP, GABARAPL2, GABBR1, GADD45B, GADD45G, GAL3ST1, GALNT10, GALNT13, GAN, GAP43, GAPDH, GAS2L1, GATM, GBX2, GCA, GDF10, GDI1, GDI2, GDPD2, GFAP, GJC1, GLCCI1, GLI3, GLIS3, GLO1, GLRX5, GLUD1, GLUL, GMPS, GNAI2, GNAI3, GNAL, GNAO1, GNAQ, GNAS, GNB1, GNG11, GNG3, GNG5, GNG7, GOLIM4, GPC1, GPC4, GPC6, GPM6A, GPM6B, GPR137B, GPR155, GPR17, GPR37L1, GPR75-ASB3, GPR82, GPX8, GRB14, GRIA2, GRIA3, GRIA4, GRID2, GRM3, GRM5, GSE1, GSN, GSTO1, GSTP1, GSTT1, GTF2F1, GTF2I, GTF3A, GTSE1, GUK1, GULP1, GYPC, H1-0, H1-10, H1-2, H1-3, H1-4, H1-5, H2AC14, H2AC17, H2AC20, H2AZ1, H2BC9, H3-3B, H4C3, HACD3, HAUS1, HDAC2, HDDC2, HDGFL3, HELLS, HEPACAM, HEPN1, HES1, HES4, HES5, HES6, HEY1, HIKESHI, HILPDA, HINT1, HINT2, HIP1, HIP1R, HIPK2, HLA-A, HMGA1, HMGA2, HMGCS1, HMGN1, HMMR, HNRNPA1, HNRNPAB, HNRNPC, HNRNPD, HNRNPH1, HNRNPH3, HNRNPM, HOMER3, HOOK3, HOPX, HP1BP3, HS3ST3B1, HSBP1, HSP90AA1, HSP90AB1, HSPA5, HSPA8, HSPB1, HSPD1, HSPH1, HTRA1, ICE1, ID1, ID2, ID3, ID4, IDH1, IDH2, IER2, IFI27L2, IFI44, IFI44L, IFI6, IFITM10, IFITM2, IFITM3, IFT22, IGDCC3, IGF2, IGF2BP1, IGF2BP2, IGF2BP3, IGFBP2, IGFBP5, IGFBP7, IGFBPL1, IGSF21, IGSF8, IGSF9B, IL17RB, IL1RAP, IL6ST, ILF2, ILK, IMPA2, INKA2, INSM1, INTU, IQGAP2, IRS2, IRX3, IRX5, ISG15, ISYNA1, ITGAV, ITGB1, ITM2B, ITM2C, ITSN1, JAKMIP2, JPH4, JTB, JUN, JUNB, JUND, KANK1, KAT6B, KCND2, KCND3, KCNIP1, KCNJ10, KCNJ16, KCNJ6, KCNQ2, KDELR1, KDM5B, KHDRBS1, KHDRBS3, KHSRP, KIDINS220, KIF13A, KIF14, KIF1A, KIF1B, KIF21A, KIF5B, KIF5C, KIFC3, KIRREL2, KLHDC8A, KLHL23, KLHL35, KLRC2, KMT2A, KNL1, KPNA2, KRAS, KRT10, LAGE3, LAMC1, LAMTOR4, LAP3, LAPTM4A, LBR, LDHB, LGALS1, LGALS3BP, LGR6, LHFPL3, LHPP, LHX1, LIFR, LIMA1, LIMCH1, LIMD2, LIN28A, LIN28B, LINGO1, LIX1, LKAAEAR1, LMAN1, LMO1, LMO4, LNX1, LPL, LRIG1, LRP1, LRRC10B, LRRC17, LRRC4C, LRRIQ1, LRRK2, LRRTM2, LSAMP, LSM3, LUZP2, LYPLA1, MACIR, MACROH2A2, MAGED1, MAGEH1, MAP1A, MAP1B, MAP2, MAP3K1, MAP4K4, MAP6, MAPK10, MAPK8IP1, MAPT, MARCKS, MASP1, MAT2B, MATN2, MBP, MCL1, MDFI, MDK, MDM4, MED28, MEGF11, MESD, MEST, METRN, MEX3A, MFAP1, MFAP2, MFF, MFGE8, MGST1, MICOS10, MIDN, MIF, MIS18BP1, MKI67, MLC1, MLF2, MLLT11, MMP15, MMP16, MMP2, MN1, MORF4L1, MPC1, MPC2, MPPED2, MPZL1, MRPL11, MRPL22, MRPL23, MRPL51, MRPL57, MRPS15, MRPS21, MRPS6, MSI1, MSI2, MSMO1, MT-ATP6, MT-CO1, MT-CO2, MT-CO3, MT-CYB, MT-ND1, MT-ND2, MT-ND3, MT-ND4, MT-ND4L, MT-ND5, MT-ND6, MT1E, MT1M, MT2A, MT3, MTCL2, MTHFD1, MTSS1, MTSS2, MXI1, MYADM, MYCBP2, MYH10, MYL12A, MYL6, MYL9, MYO10, MYT1, MZT2B, NAA38, NACA, NAE1, NANOS3, NAP1L1, NARF, NARS1, NASP, NAXE, NBPF15, NCAM1, NCAM2, NCAN, NDFIP1, NDN, NDRG2, NDUFA13, NDUFA3, NDUFA6, NDUFB1, NDUFB2, NDUFS5, NDUFS6, NDUFS7, NECTIN2, NEDD4L, NEFM, NEK6, NELL2, NENF, NES, NETO2, NEUROD1, NFASC, NFIA, NFIB, NFIC, NFIX, NHERF1, NHLH1, NICOL1, NIPSNAP1, NKAIN3, NKAIN4, NKX2-2, NLGN1, NLGN3, NME1, NME4, NMT1, NNAT, NOL4, NONO, NOP10, NOP53, NOTCH1, NOTCH3, NOVA1, NOVA2, NPAS3, NPC2, NPDC1, NPM1, NQO1, NR0B1, NR2F1, NR2F2, NR3C1, NR4A1, NRARP, NREP, NRXN1, NRXN2, NSA2, NSD3, NSG1, NSG2, NT5E, NTAN1, NTM, NTRK2, NTRK3, NUAK1, NUCKS1, NUCLEOLIN, NUDT3, NUF2, NUFIP2, NUP62, NUTF2, NXPH1, NXT2, OAT, ODC1, OLFM2, OLIG1, OLIG2, OMG, OPCML, OPRK1, OSBPL8, OSBPL9, OSTC, OTOR, P2RX7, P3H4, PA2G4, PABPC1, PABPN1, PAG1, PAICS, PAIP2, PAK2, PAK3, PAQR6, PAQR8, PARD3B, PARP1, PAX3, PAX6, PBX1, PBX3, PCDH10, PCDH11X, PCDH15, PCDH17, PCDH18, PCDH20, PCDH7, PCDH9, PCM1, PCMTD2, PCSK1N, PCSK7, PDAP1, PDE1C, PDE4B, PDGFRA, PDIA3, PDIA4, PDIA6, PDLIM2, PDLIM3, PDLIM7, PDPN, PEA15, PEBP1, PEG10, PFDN1, PFKL, PFN1, PGAM1, PGD, PGK1, PGP, PGRMC1, PHACTR3, PHF14, PHF6, PHGDH, PHLDA1, PHLDB2, PHYHIPL, PI15, PIANP, PID1, PIF1, PIK3R1, PKIB, PKM, PLA2G5, PLAAT1, PLAGL1, PLCB1, PLCE1, PLEKHA5, PLEKHB1, PLEKHH2, PLIN3, PLK1, PLLP, PLOD2, PLP1, PLPP3, PLPP4, PLPPR1, PLPPR5, PLTP, PMAIP1, PMM1, PMP2, PMP22, PNISR, PNKD, PNMA1, PNN, PODXL2, POLR2A, POLR2F, POLR2G, POLR2L, POMGNT2, POMP, PON2, POU3F2, PPDPF, PPIB, PPP1CA, PPP1R14B, PPP1R1A, PPP2R2B, PPP3CA, PPP4R2, PRADC1, PRCP, PRDX1, PRDX6, PRELID1, PRIM1, PRKCA, PRKCZ, PRKDC, PRMT1, PRNP, PRP4K, PRPF40A, PRRC2C, PRRX1, PRSS23, PRTG, PRXL2A, PSAP, PSAT1, PSD3, PSMA1, PSMA3, PSMA4, PSMA5, PSMA7, PSMB1, PSMB2, PSMB3, PSMB5, PSMB6, PSMC5, PSMD11, PSMD13, PSMD14, PSMD4, PSMD6, PSMD7, PSME1, PSMG1, PSRC1, PTBP2, PTGDS, PTGES3, PTGR3, PTMA, PTN, PTP4A1, PTPRA, PTPRE, PTPRF, PTPRS, PTPRZ1, PTRHD1, PTTG1IP, PTX3, PUF60, PXDC1, PXDN, PYCR1, QKI, QPRT, RAB13, RAB2A, RAB31, RAB33A, RAB34, RAB6A, RAB8B, RABAC1, RABEP1, RABL6, RAC3, RACK1, RALBP1, RAMP1, RAN, RANBP1, RAP1GAP, RAP2A, RARRES2, RASSF2, RBM25, RBM39, RBMS1, RBP1, RBPJ, RBX1, RCAN1, RCN1, RCOR2, RDX, REEP3, RERE, RFX4, RFXANK, RGCC, RGMA, RGS16, RGS20, RHOB, RHOC, RIC3, RICTOR, RIPPLY2, RIT2, RND3, RNF130, RNF145, RNF180, RNF7, RO60, ROBO1, ROMO1, RORB, RPL10, RPL10A, RPL11, RPL12, RPL13A, RPL14, RPL15, RPL17, RPL18, RPL18A, RPL19, RPL22, RPL23, RPL23A, RPL24, RPL26, RPL27, RPL27A, RPL28, RPL29, RPL3, RPL30, RPL31, RPL32, RPL34, RPL35, RPL35A, RPL36, RPL36A, RPL36AL, RPL37, RPL37A, RPL38, RPL39, RPL41, RPL5, RPL6, RPL7, RPL7A, RPL8, RPL9, RPLP0, RPLP1, RPLP2, RPN2, RPP25L, RPRM, RPS10, RPS11, RPS12, RPS13, RPS14, RPS15, RPS15A, RPS16, RPS18, RPS19, RPS2, RPS20, RPS21, RPS23, RPS24, RPS25, RPS26, RPS27, RPS27A, RPS27L, RPS28, RPS29, RPS3, RPS3A, RPS4X, RPS4Y1, RPS5, RPS6, RPS6KL1, RPS7, RPS8, RPS9, RPSA, RSBN1L, RTCB, RTF1, RTKN, RTN3, RTN4, RTRAF, RUNX1T1, RUVBL1, S100A11, S100A13, S100A16, S100B, S1PR1, SAAL1, SACS, SAPCD2, SARAF, SAT1, SATB1, SBDS, SCAMP5, SCCPDH, SCD, SCD5, SCG3, SCN1A, SCN2A, SCN3A, SCN9A, SCOC, SCP2, SCRG1, SCUBE2, SDC2, SDC3, SDCBP, SDF2L1, SDHC, SEC11A, SEC11C, SEC62, SECISBP2, SELENOH, SELENOK, SELENOM, SELENOT, SELENOW, SEMA3A, SEMA5A, SEMA6A, SEMA6D, SEPTIN10, SEPTIN11, SEPTIN7, SEPTIN8, SEPTIN9, SERBP1, SERF2, SERPINB6, SERPINE2, SERPING1, SERPINH1, SET, SETBP1, SEZ6L, SFPQ, SFRP1, SFRP2, SH3BGRL, SH3D19, SH3KBP1, SHD, SHISA4, SHISA7, SINHCAF, SIRT2, SKA2, SKAP2, SKP1, SLC1A1, SLC1A2, SLC1A3, SLC1A4, SLC22A17, SLC25A24, SLC25A26, SLC25A3, SLC25A5, SLC25A6, SLC2A1, SLC2A13, SLC35F1, SLC38A1, SLC39A10, SLC3A2, SLC44A1, SLC4A4, SLC6A11, SLC8A1, SLF2, SLIRP, SLITRK2, SMARCA4, SMARCC1, SMARCD1, SMC1A, SMC3, SMDT1, SMIM18, SMOC1, SMS, SNAP25, SNCAIP, SNRPA1, SNRPB, SNRPC, SNRPD1, SNRPD2, SNRPE, SNRPF, SNTG1, SNX22, SNX3, SOCS2, SORBS2, SOX1, SOX10, SOX11, SOX2, SOX21, SOX3, SOX4, SOX5, SOX6, SOX8, SOX9, SPARC, SPARCL1, SPATA33, SPATA6, SPATS2L, SPECC1, SPOCK1, SPOCK2, SPRY1, SPRY2, SPRY4, SPSB1, SQLE, SRGAP3, SRI, SRM, SRP14, SRPK1, SRRM2, SRSF10, SRSF9, SSB, SSBP2, SSRP1, ST13, ST3GAL5, ST8SIA1, STAG1, STAT1, STIP1, STK17A, STK32B, STK33, STMN1, STMN2, STMN4, STMP1, STOML2, STRAP, STRBP, STXBP6, SUB1, SUDS3, SULF2, SUPT16H, SUSD4, SUZ12, SV2A, SYF2, SYNE1, SYNE2, SYP, SYPL1, SYT11, SYT17, TAGLN, TAGLN2, TAGLN3, TAOK3, TARDBP, TARS1, TBCA, TBL1XR1, TCEA2, TCEAL2, TCEAL3, TCF12, TCF3, TCF4, TDG, TEAD2, TET1, TFAP2A, TFAP2B, TFDP2, TFPI, TFPI2, TGIF1, TGIF2, THRA, THY1, TIMM13, TIMM8B, TIMP1, TIMP4, TJP1, TKT, TLE1, TLE4, TLE5, TLK1, TM4SF1, TMA16, TMA7, TMED10, TMEFF2, TMEM100, TMEM107, TMEM121, TMEM123, TMEM160, TMEM163, TMEM256, TMEM258, TMEM47, TMEM51, TMEM54, TMEM59, TMEM59L, TMEM88, TMEM97, TMEM98, TMEM9B, TMOD1, TMOD2, TMPO, TMSB10, TMSB15A, TMSB15B, TMSB4X, TMT1A, TMTC4, TMX4, TNC, TNFRSF21, TNK2, TNR, TNRC6B, TNRC6C, TOMM5, TOMM7, TOP1, TOX3, TP53I13, TPI1, TPM1, TPM2, TPM3, TPM4, TPR, TPT1, TRA2A, TRA2B, TRAF4, TRIB2, TRIM24, TRIM47, TRIM9, TRIO, TRIP6, TRPS1, TSC22D1, TSC22D4, TSPAN12, TSPAN14, TSPAN18, TSPAN3, TSPAN5, TSPAN6, TSPAN7, TTC3, TTC9B, TTYH1, TTYH3, TUBA1A, TUBA1B, TUBA1C, TUBB2A, TUBB2B, TUBB4A, TUBB6, TUT4, TXN, TXNDC17, TXNIP, U2AF1, U2SURP, UBA52, UBC, UBE2E2, UBE2E3, UBE2I, UBE2L3, UBE2M, UBE2S, UBL3, UBXN2A, UGDH, UGT8, UPF3B, UPP1, UQCR10, UQCRB, UQCRH, UQCRQ, USP24, USP44, VAMP2, VAPA, VCAM1, VCAN, VCL, VCP, VDAC1, VEPH1, VIM, VSTM2B, VXN, WASF1, WBP2, WFDC1, WIPF2, WNT7B, WSB1, WSCD1, WTAP, XKR4, XRCC5, XRCC6, XRN2, XYLT1, YTHDC1, YWHAB, YWHAQ, YWHAZ, ZBTB16, ZBTB18, ZBTB20, ZC3H13, ZC3HAV1, ZCCHC24, ZEB1, ZEB2, ZFAND6, ZFHX3, ZFP36, ZFP36L1, ZFP36L2, ZFR, ZMAT3, ZMYND8, ZNF385D, ZNF428, ZNF462, ZNF469, ZNF511, ZNF706, ZNF770, ZNRD2
Column: 41422_2020_451_MOESM10_ESM.xlsx-Table_6-Unnamed_6
Caption: upregulated and downregulated genes at T2 than T1, respectively (Fig. 3c; Supplementary information, Table **S1**)  Supplementary information, Tables 1-6

Paper: PMC8169837 (part 2 of 2)
